Paper: PMC2642841
Source: Rummagene, which extracts columns of genes from supplementary tables. Genes are given as human symbols even where the study used another organism, and not in the table's order.

Column: mv-v15-335.nxml--Target_antigen
Caption: containing 0.1% Triton X-100 (Sigma) for 1 h, and then incubated with primary antibodies (**Table 1**)  Primary antibodies used in the experimentIFS100A4S100A6S100A8S100A9S100A11
Genes (5): S100A11, S100A4, S100A6, S100A8, S100A9
